Gene lists read by software from the paper's tables and supplementary files (Rummagene). Names were converted to human gene symbols, whatever the organism studied; row order is not kept.

Genes (5): C5 C6 C3 C2 C4A
Column: 41467_2024_Article_48947.nxml-Table_1-Cat; 41467_2024_48947_MOESM1_ESM.pdf-1-Cat

Paper: PMC11136957
